Paper: PMC8567280
Gene lists read by software from the paper's tables and supplementary files (Rummagene). Names were converted to human gene symbols, whatever the organism studied; row order is not kept.

Column: EMBR-22-e53014-s007.xlsx-Sheet1-Nearest_genes_to_BAZ2A-bound_C2-Enhancers
Caption: to BAZ2A‐bound C2 enhancers upon BAZ2A‐KD in PC3 cells (Fig 3C and D, Dataset **EV3**)  Dataset EV3  Click here for additional data file
Genes (859): LGALS2, BEGAIN, PCDHGC5, GNA12, AKNA, CDH16, PRR5-ARHGAP8, IL17C, C11orf16, TET3, UTS2, PGPEP1, GRIFIN, ANO1, GNA15, SMARCA4, TMEM132B, AXIN2, WDR45B, NAT10, KCTD5, PRKAR2B, GTF2IRD1, PXMP2, PRX, ASGR1, KCNAB2, ACSBG2, RAB3IL1, SIPA1L1, MLPH, GPR17, RALGPS1, S1PR1, MAD1L1, ANGPTL6, COL27A1, PAPOLB, PDZD2, PSD2, SCN7A, PJA1, RASA3, LAPTM5, OTULINL, PRAM1, PLCG2, CILP2, HRH1, MYOM3, C1QL1, GCOM1, MYL10, SERBP1, GRM3, SLC4A1, AACS, FASN, DOCK2, CCDC88C, HDAC7, KIFC3, MUC5B, EAF1, GFI1, VAV2, IQCN, HTRA3, SH3BP2, RNF213, SLC6A6, TSLP, PDLIM7, SUPT3H, ORAI2, TFAP4, MLKL, LYL1, TMOD1, NUDT16L1, ITPKB, A4GALT, SARDH, SCARB1, DPEP1, SCAP, USP25, ATG101, MAPKAPK5, AQP6, PLXNC1, ABLIM2, TTYH3, FUT6, ZNF429, RIPPLY1, SPDEF, PROCR, SS18L1, CDKN2AIP, NDEL1, GALC, EEIG1, UNC50, NIPA2, TNFSF10, BOC, LTBP2, RCN3, SLC6A18, CYP46A1, PDXK, TBX15, ATP6V1F, ORC6, ATP6V0E2, CCDC57, GABARAPL2, PEX10, MIB1, FBXO27, HPD, SMNDC1, MT1H, MAFK, PLEKHG3, SLC26A11, MAPK8IP3, TTYH2, MYO7A, TGFB3, SLC7A5, MICALL2, NTSR1, RFX1, LGALS3BP, FOXL1, HDAC11, AEBP1, SLC25A25, MYO18A, F3, CCDC40, RPS14, NCS1, CIMIP2B, ELN, LRRC74A, SIPA1L3, PLXNA1, PLXND1, PHLPP1, FOXC2, PXDN, PPP1R27, RHBDF2, MANBAL, GPR68, CHID1, PARP15, CASZ1, PSMB7, ARHGEF18, NIBAN3, IDO2, H6PD, TMEM184B, BRSK1, FAM107A, MYBL2, EMILIN3, RNF111, QSOX2, FBXO15, CAMK2B, AK1, SYF2, DUSP6, ABHD12, SKIL, MT1G, PEMT, BANP, PRKD1, GET4, MTSS2, PLEKHH1, RHOD, TMEM120A, XXYLT1, INO80C, INTS1, ST6GAL1, EML1, ADARB1, LAT2, SLC35A4, RETN, CTNNB1, ACSS1, CMTM1, TBX2, GRIK3, PDK1, UCP3, SHQ1, PRMT2, PAQR6, GUCA1B, PDLIM4, APOBEC3D, NUDCD3, DEGS2, C16orf54, COMP, BNIP3, JARID2, SNX29, CDR2, SNX21, INS, MOV10, NACAD, MAP3K14, CABLES1, INSL3, RPS23, KCNJ11, ZNF627, PIK3CD, ZFP36L2, DSN1, MMP15, TSGA10IP, DLGAP4, PFKFB3, MYO9B, GPT2, C10orf90, STAT1, TMEM204, WFS1, PKD1L1, DOK4, RASAL1, PON3, JPH2, ASS1, AP5Z1, TMEM119, CES3, EHD1, CAPZB, KLF2, MORN3, PAMR1, GGT5, CTBP2, RUFY1, ABTB1, ATF5, INF2, OSM, ETV3L, NR1D1, FAM180B, ACACB, KLF6, HSPA12B, MAP1LC3A, MED27, BIN1, LTB4R, WDR38, KDM5C, SYDE1, ZNF276, ZNF408, NTPCR, NFIX, ZMIZ2, NAALADL1, CHSY1, PRF1, RTF2, VGLL4, FGD2, MKI67, TMC6, PTPRF, KDM8, ADCK2, TACC3, TIMM29, SSR2, ZMYND11, TOP1MT, TBC1D30, WDR54, PTCH2, UBL4A, PDPN, F2RL3, COX4I2, RILPL2, EPS8L2, COBL, LDLR, HIPK3, ZNF22, ZNF664, DPP9, COQ8A, TNFSF14, ACAA1, RASD1, EPS8L3, FBRSL1, KIAA0513, DSTN, GPER1, ASB1, TNFRSF6B, BRSK2, WDR45, ADTRP, PAX5, RFC2, FOXK1, ABHD16B, SNTA1, R3HDML, PCNX1, IL10, RUNDC3B, EIF4A2, GRIP2, FITM1, PDCD2L, DGKA, MYO15B, NIPSNAP3B, VMAC, ZFYVE28, TPM2, COX6B2, CHCHD6, CCNK, ICA1L, ZMYND8, CORO2A, TIE1, CD81, CTDSP2, TECPR2, CALCRL, HIVEP1, OSBPL2, GRHPR, CREB3, LRG1, CPNE2, SERPINA11, LRP5, NSD2, C5orf52, SEMA6C, DIP2A, GRK5, ICAM2, SCNN1A, LSMEM2, MYLK2, CLIC4, SYNJ2, SLC35E2B, PTTG1IP, TBC1D16, ANPEP, EMC10, RAB35, TOP1, CAMK2A, USE1, SPC24, EN1, TMEM270, HAAO, MAFA, RTL9, CSPG4, TNS3, PYGB, SMAD6, CHRNA4, MRPL38, IFFO2, TNRC18, ADAP1, GNAQ, TOB1, SALL4, NIPAL4, ZNF430, GYPC, KCNIP3, EDN2, PIK3CB, NLRC5, SLC51A, AQP7, ARRDC2, MEF2A, GPSM1, OSBPL5, ISYNA1, MDH2, SENP8, YWHAH, MAP1LC3B, HTRA1, CELA2A, PLXNB2, CD93, DGKD, KLC4, TMEM161A, BCAS4, PLCD1, LSM7, TACC2, SDR42E1, NKX6-2, SRPK2, RGS3, NECTIN1, UGGT1, KIFBP, PRKCZ, TIMP2, TBC1D24, GOLGA3, CAMSAP1, MAP3K4, MVK, ABI2, GINS2, USP35, CPZ, RNF223, RMI2, SKI, SLC6A7, HEXB, C4orf54, GLI2, WFIKKN2, UHRF1, MYL7, INPP5F, FASTKD4, LAPTM4A, SLA2, TMBIM6, MGME1, SLC35H1, UBASH3A, CCDC34, USP40, CSF1R, LCK, AVL9, CHLSN, PPY, FNDC10, DUSP7, IGDCC4, DAB2IP, SCPEP1, TADA2B, RNF4, DUSP2, ZFAT, CELSR1, MLXIP, KIF21B, RGS14, PITRM1, TGFBR3, N4BP3, FSCN1, KCNE4, TBX4, LGMN, FRMD8, HIP1R, FOXC1, HMBOX1, ILDR1, NMT1, STAB1, TLR5, SLC66A2, INPP5A, TRAPPC10, CDH11, SOX4, SAMTOR, AMZ1, C20orf141, PTPN4, TERT, PYCR1, TSPAN4, FGFR4, BCR, PBX4, TYRO3, EZR, MCTP1, TMEM181, EIPR1, LRTM2, WASF2, LCN15, ZNF185, MCFD2, DOT1L, EMX1, ALAS1, SPATA32, PNLDC1, DCN, ST3GAL2, OGDH, SIM2, FAM168B, PTPRH, COL13A1, SLC25A19, QPRT, MYBPC3, PACRG, IFNAR1, ARRDC3, BCL2, SYNGR1, DLG1, TAF8, SH2D3C, BCL2A1, DRC7, ZNF506, PLIN4, ZNF750, ARHGAP35, PRSS53, PRMT2IP, MMP24OS, SMIM5, PARP2, SYT11, ZNF469, SH2B3, CARM1, PLEKHM2, CTAGE1, SERPINH1, EVPL, GATA5, CD82, GRK2, RAPSN, GLTP, USP7, FCHO1, CFAP144, KLF4, WIPF3, SMAD7, FLI1, EVC, MAPRE1, SLC25A10, SORL1, CST7, ZNF786, CHRAC1, RIN3, MRC2, CPSF4L, MED26, KRTAP9-8, FAM222A, DAPK2, EFR3B, SEMA3F, KDM1B, NCK2, EFNB1, PLA2G4B, CTCF, ADCY8, SMKR1, KRTAP10-12, FAM186B, KRTAP12-4, AGTPBP1, ZYG11A, FEM1A, PREX1, SARAF, DPM2, ARSG, SPON2, MROH1, NISCH, ITGB4, GOLGA5, ELAVL2, RUNX1, CXCR4, FGF16, SIGLEC12, ACYP1, AANAT, POPDC2, CERCAM, WDR33, NPIPB11, TSPAN9, DNAJB6, RASSF2, WIPF1, DLK1, SLC46A2, KRT8, CDC7, C16orf95, CEP164, MPG, AHRR, TMEM44, NCOR2, H1-8, ELFN2, SNPH, PGF, QKI, MAST3, PCSK6, FMNL2, DYNC1H1, PRAG1, BCL7A, ACTB, ATP8B1, AMN, RBMX, INPP5D, NOS3, CAMKK1, BGN, RPRM, S100PBP, PNOC, EPHX1, CNTN2, ABCG1, PHF19, CCL19, PGS1, SPRY1, TRPV1, GIPC3, OLFML2B, CPA1, VOPP1, KDM4B, GNAZ, FZD7, CSDC2, ANAPC7, KCTD6, GPR78, KCNK9, CTU2, SELENOI, FKBP1B, TTC24, TP53I11, SLC66A3, PRR7, TBC1D14, MAP2K2, MYL9, TRAF3, PKD1L2, FBLN2, NINJ1, SULF2, IMPA2, DCK, CALML5, ADRM1, ANGPTL2, DENND3, MYOZ3, SUN2, TP63, INSM1, RHOB, LRRC32, CEP295NL, SCRT2, POU3F2, CASP8, FGF18, SH3BP4, MBOAT2, CD300LB, SDC3, PEF1, VSTM2L, TBL2, KRT79, DISC1, CSF2, PTPRS, ACOT11, GATA6, RAD51AP2, PRPF3, QRICH2, FAM3D, KLF16, HHIPL1, ANKRD63, BAIAP2, MATK, CD7, MMD, UNC13D, LSM14B, RGS10, CRYGN, INSYN2B, GTF2I, CUX1, TREX1, POR, KIF3B, CDH5, SLC12A3, SEMA4C, PIEZO1, CALM1, RBM20, RSPH3, TANGO2, HAUS3, ARF6, KIF24, PPP6R3, ADA, CYB561, ARL8B, HIP1, TFG, ANGPTL4, SMIM18, GPR132, DDC, LRRC25, ADAM30, SLAMF8, CRTC1, SLC27A1, TKT, SLC6A4, MFNG, CAPN13, RENBP, TAX1BP1, SDC1, GPR4, WDR20, KIF5A, MBP, FAM221B, SRC, PKN1, C19orf84, FAM53A, MICAL2, DIO1, TNFRSF4, RAB10, SLC2A9, CD247, LTB4R2, TRIM14, TCF25, GPIHBP1, MTCL2, MXD4, TRPV3, UBP1, FOXK2, PLA1A, POLR2C, PIK3C2B, ZNF704, RBPJL, LRSAM1, SNORC, EFHD2, ZNF236, S1PR4, IRF4, DNAAF8, PACS2, EVL, AP1M1, EXOC3, SEPTIN1, ZNF626, PGBD5, ZFYVE21, ANKRD9, ZFAND4, HSPG2, BRI3, CD27, ID3, PLD1, PTGIS, NOG, LITAF, KLHL40, KRTAP2-2, SSBP3, PIH1D1, SACK1C, COX8A, ADAR, PHYHIP, RTN4, PPP2R5C, SUN1, SLC38A8, ADGRG1, MSANTD1, HORMAD1, TIPE1, SIT1, FAM117B, PRR15L, CSF3R

Column: EMBR-22-e53014-s007.xlsx-Sheet1-Unnamed_3
Caption: to BAZ2A‐bound C2 enhancers upon BAZ2A‐KD in PC3 cells (Fig 3C and D, Dataset **EV3**)  Dataset EV3  Click here for additional data file
Genes (684): MROH1, FBLN2, CD81, ABTB1, ARRDC3, PHF19, AMN, MKI67, ACSBG2, MXD4, PRX, RHBDF2, ZNF430, PBX4, NUDT16L1, ZYG11A, CD82, SCARB1, TOP1, PEX10, KCTD5, BNIP3, SENP8, TBX4, ZFAT, CCDC88C, POPDC2, SMIM5, ANPEP, NUDCD3, TPM2, FOXL1, GUCA1B, PCDHGC5, TAX1BP1, KDM4B, DDC, VOPP1, EIF4A2, ZMYND11, MCTP1, EPS8L2, MYL10, ADARB1, ZNF408, TSPAN9, FOXK1, FAM186B, HIP1R, KDM1B, FITM1, SLA2, GPR17, SUN1, CTBP2, RGS14, PLXNC1, MVK, ANO1, AACS, NINJ1, DSN1, SCNN1A, HDAC11, POR, HAUS3, PRKCZ, DLGAP4, SNPH, NCK2, UHRF1, EVL, GRM3, SH3BP2, SEMA6C, ACAA1, SHQ1, ARHGAP35, NDEL1, CHLSN, ORAI2, CD93, SH3BP4, SLC26A11, SIPA1L1, NR1D1, TECPR2, KCNE4, GPR78, SH2D3C, CYB561, ABI2, INSL3, SLC35A4, TBL2, LSM14B, MAST3, ASS1, TFAP4, USE1, DYNC1H1, N4BP3, HDAC7, SNTA1, SLC51A, TNS3, AANAT, BOC, ATF5, OSBPL2, PKD1L1, SH2B3, SYT11, EN1, EFR3B, RPS23, SALL4, UBL4A, PDXK, PRMT2IP, SOX4, BCR, ZNF469, HIVEP1, MED26, ZFYVE28, DOT1L, KLF4, TLR5, RIN3, WFS1, RASD1, CARM1, MYO7A, HRH1, POU3F2, ZNF627, SMNDC1, RBMX, KDM8, CTU2, JARID2, LCK, SSBP3, RAB3IL1, NPIPB11, MMP15, ARSG, MUC5B, RUNX1, NTPCR, PLXNA1, ST6GAL1, INPP5A, CPZ, CABLES1, SLAMF8, PDLIM4, HTRA1, SEMA3F, LAPTM4A, SLC6A6, ABLIM2, CCDC57, KIAA0513, RGS10, FZD7, NIPAL4, BCL2, CES3, EXOC3, WDR33, RENBP, RNF111, PTPRF, KLF16, CDKN2AIP, H6PD, PIK3CB, PTPRH, MLXIP, CERCAM, HEXB, ARHGEF18, UCP3, DUSP7, MOV10, DEGS2, SMKR1, TMOD1, CALCRL, GRHPR, TMEM184B, AK1, SDC1, PLEKHG3, NMT1, AMZ1, DPM2, KCTD6, GPR68, GLI2, GPT2, FOXK2, PRSS53, GINS2, DCK, GNAZ, MYOM3, PLXND1, ADAR, HMBOX1, ASGR1, TREX1, MAFK, FAM107A, ARL8B, MEF2A, SLC2A9, EFHD2, FLI1, MAPRE1, SS18L1, OSBPL5, MRPL38, SLC25A25, MORN3, SCAP, KLF6, RAB10, TRIM14, ATP6V0E2, EEIG1, UGGT1, PLD1, NAT10, CREB3, SLC25A10, INO80C, RPS14, AP1M1, HSPG2, TSLP, WDR20, PXMP2, DISC1, MPG, SPDEF, MRC2, MYBL2, DAPK2, PDK1, TNFSF14, DUSP2, PIK3CD, PYCR1, COL13A1, SPON2, MMD, PRKD1, CTDSP2, TAF8, MYO9B, FAM222A, GTF2IRD1, PROCR, MFNG, SPRY1, YWHAH, ARF6, RHOB, PDLIM7, LAT2, GIPC3, PXDN, GRK5, INTS1, SLC66A2, FOXC2, MGME1, AHRR, PACS2, MAPKAPK5, SNX21, SMARCA4, KRT8, PIH1D1, COL27A1, SLC35E2B, USP25, DIP2A, RGS3, LRSAM1, INPP5F, APOBEC3D, INF2, MAP2K2, TBX15, RBM20, ISYNA1, CTNNB1, TCF25, TBX2, TRAPPC10, LDLR, MAPK8IP3, RUFY1, GPER1, GYPC, UBP1, TACC3, SACK1C, KLC4, ITPKB, SRC, MIB1, RNF223, PARP2, SLC4A1, BRSK2, ANGPTL6, ZNF626, CCNK, LTB4R2, LTB4R, MYO15B, PEMT, ACYP1, BCAS4, ELFN2, WDR54, CSF2, PGF, ZNF664, MAP3K14, CAMK2B, PTPN4, PTTG1IP, CRTC1, POLR2C, ST3GAL2, SNX29, SERPINH1, PKN1, KIF3B, PKD1L2, TBC1D16, TMEM44, RPRM, INPP5D, AVL9, AKNA, TSPAN4, SLC35H1, ANKRD9, PLA1A, CASZ1, PCSK6, ZFAND4, RNF213, SERBP1, IGDCC4, SRPK2, TNRC18, ASB1, HIPK3, PPP2R5C, COBL, RASSF2, PIK3C2B, EZR, NFIX, PEF1, PDZD2, SULF2, SPC24, SKIL, ATP6V1F, FAM53A, GOLGA5, DPP9, AXIN2, IFFO2, SYDE1, BANP, STAT1, PDPN, ATP8B1, FBXO15, CTCF, CORO2A, NLRC5, OGDH, ACTB, LTBP2, GOLGA3, MLKL, PPP6R3, CD7, NISCH, RNF4, BGN, CMTM1, DSTN, QKI, CCDC40, PAQR6, PLCG2, TGFB3, GFI1, MAP1LC3A, CEP164, SCPEP1, ACSS1, SLC7A5, TMEM181, SDC3, FRMD8, ABHD12, CIMIP2B, XXYLT1, PDCD2L, BRI3, A4GALT, ZNF429, C10orf90, VSTM2L, NAALADL1, CYP46A1, TIPE1, RALGPS1, NIPA2, PLEKHH1, TGFBR3, C11orf16, WASF2, NCS1, NOS3, IFNAR1, PRR15L, SIM2, SUPT3H, PTCH2, BRSK1, MTCL2, CHCHD6, MED27, FASTKD4, TMEM161A, CDC7, RAB35, SUN2, ANGPTL4, ZMIZ2, UTS2, EFNB1, TET3, FAM117B, CAPZB, VGLL4, KCNIP3, USP35, DENND3, TFG, CDR2, MANBAL, S1PR1, CDH11, EMC10, MBOAT2, ZNF276, GNAQ, PREX1, FSCN1, GPR4, ALAS1, UNC50, TANGO2, LGMN, AP5Z1, GLTP, CAMSAP1, KLF2, ZMYND8, TP53I11, RTN4, CALM1, DNAJB6, WIPF3, GNA12, EVC, PACRG, TRAF3, CHID1, MCFD2, COX6B2, TBC1D24, ACACB, PHLPP1, KCNJ11, MAP3K4, CSDC2, LGALS3BP, RMI2, EML1, PRMT2, CSPG4, PIEZO1, GCOM1, EPHX1, SYNJ2, SLC25A19, PFKFB3, USP7, DOK4, CELSR1, ADCY8, KIF24, KCNK9, CHSY1, RAPSN, RHOD, ZNF22, ANGPTL2, PGS1, SORL1, F3, KIF21B, MYL9, QRICH2, TOP1MT, USP40, MAP1LC3B, TTYH2, SMAD7, GPR132, ADTRP, MICALL2, ORC6, FKBP1B, ZNF185, TNFSF10, FGFR4, FMNL2, VMAC, MYLK2, DGKA, GATA6, CCDC34, SLC27A1, ELN, EVPL, GABARAPL2, DLG1, PJA1, FBRSL1, SEMA4C, IMPA2, CUX1, BCL2A1, PLEKHM2, GPSM1, DUSP6, SSR2, CILP2, CSF1R, GRIP2, ADRM1, UNC13D, FOXC1, C1QL1, SYNGR1, PGPEP1, LRP5, TRPV1, WDR45, ABCG1, PLXNB2, ATG101, GALC, TIE1, TADA2B, KDM5C, HIP1, ZNF786, PSMB7, NIPSNAP3B, ICA1L, HSPA12B, TACC2, CASP8, HPD, ID3, LSM7, MLPH, S1PR4, LYL1, RILPL2, KIFC3, TOB1, RSPH3, CXCR4, C16orf95, ZNF704, ZFYVE21, RCN3, SMAD6, ADA, ITGB4, MAD1L1, SYF2, EHD1, DNAAF8, FASN, ADCK2, GTF2I, NOG, CHRAC1, ANAPC7, S100PBP, TBC1D30, QSOX2, RUNDC3B, PITRM1, HTRA3, MAFA, FEM1A, CLIC4, MBP, TBC1D14, ZNF236, PRKAR2B, ZFP36L2, BAIAP2, MDH2, RFC2, PYGB, KCNAB2, IRF4, NACAD, WDR45B, TYRO3, TMEM120A, JPH2, MSANTD1, GET4, PTPRS, FAM168B, TTYH3, PLIN4, CAMKK1, ARRDC2, TRPV3, TIMP2, ELAVL2, DAB2IP, WIPF1, ZNF506, SDR42E1, NTSR1, NCOR2, SLC66A3, PRPF3, PLA2G4B, AGTPBP1, PRR7, BIN1, TERT, COX8A, BEGAIN, VAV2, PHYHIP, CPNE2, FCHO1, OLFML2B, PAX5, SARAF, SKI, TMBIM6, SIPA1L3, PLCD1, TKT, EAF1, DOCK2

Column: EMBR-22-e53014-s008.xlsx-PC3_TIP5_bound_promoter-Unnamed_4
Caption: we found that all these HATs are highly expressed in metastatic prostate cancer (Fig **EV2**)  Dataset EV2  Click here for additional data file
Genes (388): PROK2, GRIN3A, SALL1, ADAMTS14, ADRB3, LCE1B, PCDHGA12, JOSD2, GARIN6, CNFN, KRT9, PCDHA1, LHFPL5, PIGX, CTRB2, PABPN1L, CHL1, THTPA, TAC3, LTF, COL21A1, BEND2, SLC60A1, TEKT4, ALPI, GLDN, TMT1A, BRSK2, FOXI2, CLVS2, OSGIN1, PCDH17, DCAF12L1, PROM1, FBXO24, PXMP4, CFAP92, NFAM1, LTBR, LCN10, HAMP, SLC24A4, BHMT, C1QB, FRMD1, LGALS7, TIAM1, HIPK4, OTUD6A, TMEM119, HRK, LRRC14, CLN3, PCDHB5, POU4F1, PNLIPRP2, DGKZ, HS3ST4, CALHM4, DNAAF10, SPO11, AQP8, KRTCAP3, SLC6A2, GPR148, MYOD1, PACSIN1, AP1S1, ACTR3C, GAS7, PAK5, KRTAP4-6, PLEK, KIF19, DMPK, PAK3, PLK5, ITGA11, DNAJB8, FLT1, SORCS3, IL36R, P2RX2, CILP, ZNF492, GOLM2, KCNQ3, NOTO, SMIM17, MAB21L1, TRIM60, NALF2, ANKRD62, KCNK5, TGFBR3, CPE, NCAN, ZIC2, PHEX, IL31, GAGE5, MT1H, LAYN, TM4SF5, AEBP2, ZNF177, FMR1NB, ST8SIA1, CLDN17, SLC2A2, GEMIN6, SYNM, SOBP, TEKT3, PRICKLE2, TAF7L, POU2AF3, OR7C2, PSG7, ZNF846, NUDT2, NRROS, DTX1, GBP5, CA5A, KLK7, LRRC52, TKTL2, MS4A12, GJA9, YY2, KRTAP10-6, NTF3, TNFRSF10D, TEX29, ZNRF3, SHISA7, GNAO1, WTIP, ADAMTS20, LSR, BPNT1, SOX5, SIX6, KRT81, DRD5, GPER1, ACKR1, DDB1, HTR1B, ST6GALNAC5, SLC22A3, BARX1, KY, EBI3, NPTX2, LGALS9, FAIM2, PPP1R3A, ZNF829, H2BW1, SH3GL2, PARP16, FAM180B, DRICH1, GSTM5, MSX1, FOXD4, FGF16, CETN1, CRYBB3, H3C12, OR52N2, KRTAP12-1, TEKT2, GPRIN2, COL11A1, NKX2-4, SYCE1L, NXPH1, PARP15, IRF4, KRTAP6-2, RIN1, GDF7, SELENOI, TM6SF1, MINAR1, ZNF582, KRTAP10-12, C11orf96, TRMU, KRT31, PCDHGC5, ZNF154, COL2A1, TRPM5, S100PBP, BEX3, CFAP46, ZBTB16, FOXE1, LHB, SKOR1, GLYATL1, ATG4D, SNN, ENPP5, EDN3, SELENOV, COL4A5, SLC4A3, RBMXL2, LRRC25, ANGPTL7, TAC1, ERG, AVPR1A, RASGRP3, ADCY1, CLDN10, ZNF420, LRRIQ4, ADAD1, SOX1, SLC26A8, CFAP54, C22orf42, KRTAP10-2, DNHD1, TRIM67, TCL1B, PCDHAC1, PHYHIP, SMIM22, CEACAM16, MTMR7, CLDN18, PDX1, MPO, NRG1, TMEM178B, MAP10, CLEC17A, ACVR1C, ZIC3, SLC25A2, CIDEA, CDH9, KLF8, TMEM94, EVX2, OR10G4, FAM110D, DGKK, RNF212, PRR15L, ZNF208, LRRC72, AKAP14, AHSP, TPSD1, FUT2, NLRP12, UROC1, HOXD10, P3H3, ADPRM, TSSK2, CMTM2, FUT9, ECRG4, FIGLA, PTGDR, TRH, GHSR, ARL10, REEP2, DCHS2, MRAS, ELAVL4, PAGE2, KCTD19, NMBR, TF, PRM2, NECAB1, PDZD4, AIRE, OTOP2, GNS, SPACA1, RAB6C, POPDC1, MYO1H, FBP2, MAN2B2, CDHR4, ADAMTS18, NEXMIF, ZNF660, DES, PCDHGA11, CLN6, AHCY, CT45A1, GNA15, CCK, KLHL38, PCDH19, GRM5, SPAG6, FAM9C, CCDC126, KHDRBS2, PAGE1, DUS4L, TSPYL6, KCND3, RAB17, SLC6A8, GRM3, PCDHA2, ADGRL4, NRG3, ERVV-2, STRA8, ARHGAP36, PAH, RTN4R, FAM25A, HHIPL1, OTOP1, CIZ1, CXCL5, SVEP1, APOBEC3F, TMPRSS12, AOX1, RTN4RL1, PNPLA5, OSGIN2, SLC38A4, LRRTM1, TLX3, RAB11FIP4, BTBD19, PDE10A, ZNF568, GJA4, CYP4F2, GET4, KIT, PCDHA6, SNAP91, CDC25B, VBP1, ZFP36L1, DYSF, CLDN25, OR51S1, HOATZ, RAX, HUS1B, SHKBP1, HSPB7, PRPF3, INSYN2A, CHRD, PABPC3, DPRX, OR10S1, C1orf146, RAB39B, SEMA4D, AHCTF1, SLC6A19, OTP, CTAG2, DIO1, TFDP3, VAT1L, C1QTNF8, CCL21, OR2L13, B4GALNT4, FIBIN, OTX2

Column: EMBR-22-e53014-s008.xlsx-PC3_TIP5_bound_promoter-BAZ2A-regulated_genes_with_BAZ2A-bound_promoter
Caption: we found that all these HATs are highly expressed in metastatic prostate cancer (Fig **EV2**)  Dataset EV2  Click here for additional data file
Genes (50): SEMA4D, PCDHGC5, VBP1, SMIM17, ADCY1, RAB17, PHEX, MAN2B2, DMPK, PROM1, PDZD4, THTPA, MYOD1, DGKZ, LTBR, AOX1, MSX1, LGALS9, GLDN, PHYHIP, CLN3, ZNF420, LAYN, DNHD1, CPE, GPER1, DYSF, MTMR7, PIGX, CIZ1, CCDC126, CLDN10, SNN, DDB1, SH3GL2, ATG4D, WTIP, COL21A1, KRT81, GOLM2, TMT1A, SLC6A8, NUDT2, RTN4R, SHKBP1, SLC22A3, B4GALNT4, ADAMTS14, GNA15, GEMIN6

Column: EMBR-22-e53014-s002.xlsx-Genes_upregulated-Upregulated_in_PC3-CSCs
Caption: 0.05; 922 upregulated and 984 downregulated in PC3‐CSCs vs PC3 cells; Fig 4A, Dataset **EV4**  Dataset EV4  Click here for additional data file
Genes (563): TFF3, ANG, IER5, CA8, LRP1B, KRT16, ABCA6, GCH1, SLC45A2, DNAH5, RBM47, APOL3, STARD4, CRYBB3, GBA2, FLVCR2, PDGFRL, DRAM1, ARMH4, RASEF, ZNF559-ZNF177, TRAFD1, CYBB, QPRT, PPP1R9A, BDNF, FBXO30, MASP2, SPAG17, ZG16B, ERBB4, ZNF253, BICDL1, KDR, SLC22A14, LOC102723996, ARG2, IQANK1, SRD5A3, ARMC12, SORBS2, PGM2L1, ATP5MF-PTCD1, RAB26, VAV3, FZD1, CSMD3, UTS2B, NLGN4X, CTDSPL, PRRG4, FREM1, MXD1, SP8, TPTE2, DNAH7, IDI1, NUDT10, CDH26, SMU1, LFNG, MCTP2, NCOA7, SMIM31, DACH1, LTK, LRRC4C, REG4, MAOB, PPP1R1B, PNPLA3, WNT5B, B3GNT3, SLC4A10, DOCK11, TRPV3, CDC20B, CCDC141, SBSPON, FGB, FAM110C, SLC25A33, EAF2, DLL1, RIPOR2, PCDHGB4, RPRM, CAPN8, SMCO4, MMAB, PCSK9, ITGA10, GLRB, STX11, CALCRL, ABHD13, LRMDA, BAG2, NUDT8, FNDC5, SLC38A4, MASP1, BMP6, ZNF641, ERG28, LAMC3, PIK3R3, SLC2A12, ST3GAL5, SLC10A4, GALNT3, TM7SF2, ZFP2, KLHL41, LAD1, PTGDR2, KCNK10, DNAH2, IL2RG, SLC41A2, COLEC10, SLC9A2, PTGS1, FAM177B, IFI30, CDH22, HGF, GRB14, SLITRK5, TMEM97, SLC6A15, JUND, PDE8B, FGFBP1, GRHL1, IFIH1, HMSD, LARGE2, FAM133A, GSTM5, GOLM1, MAP3K15, MAP2, MSANTD1, LPIN1, HMGCS1, SULT1C2, AIF1L, SLC19A2, SLC12A8, LANCL3, ABCB4, SCUBE2, ST6GAL1, PPM1K, KCNJ11, IDH1, ASS1, GSE1, PLXDC2, ROS1, PARM1, SLC9A9, MOB3B, AGR2, PRKAA2, IGFBP2, CP, TMPRSS2, LRFN5, ACSS1, SLC7A2, GOLPH3L, KAT2B, TNFRSF1B, GPR85, CKMT1A, CRABP1, APOL2, EVX1, PPM1H, BATF3, TMEFF2, ULBP1, SMKR1, CSRNP3, RTBDN, SDR16C5, UTS2, SYNE2, BMP3, FAM241A, RBP4, PCDHB15, KLHL9, HSD17B7, GPX2, XK, GRB7, PDGFRA, GPR180, FOXD2, MYRIP, C8orf88, PLIN5, FADS2, CAMKV, FRY, TMT1B, SLC26A5, PTPRU, ICAM1, MS4A3, XIRP2, TMC5, SCN9A, MYB, SNAP91, PXDNL, ERBB3, PDE3A, NPY2R, AGT, GTF2H5, APOD, CPVL, CACNB4, MREG, COL1A2, FCGR2A, SYNPO2L, HID1, KRT6B, TENT5C, FAM43B, ARHGEF35, ARFGEF3, TLNRD1, GBP2, FABP3, CD24, GASK1B, CKMT1B, KIAA1958, PIEZO2, MMP13, ST14, PKIB, DNAAF11, FDPS, CADPS2, PAPLN, FZD7, ARHGEF38, RASSF6, GPER1, ZPLD1, GBX1, HMGCR, TTN, MROH6, FAM167B, TRIM36, LGR5, S100A9, TJP3, RGS16, H2BC21, CHRM3, RAB37, TNFRSF10C, TRPM8, BPIFB2, ATXN7L3B, DENND2D, RAB3B, MMUT, FXYD3, C1orf116, CDH12, HTR2B, TMEM221, DNAJC12, CEACAM1, INSIG1, CREB3L1, LCP1, EHF, BEND4, FABP5, CYP51A1, PNLDC1, LCK, CHST2, ACP3, TYRP1, RDH10, EPHA7, WNT9A, DRICH1, VWA5A, DNAJC6, NCALD, ELL3, ZNF239, CRACD, KRT75, APOC1, HENMT1, ACSBG1, DEPTOR, LOX, KHDC1L, ABCA4, SLC7A8, IRF6, GPNMB, ABCB6, ZBTB9, STS, SLC4A11, SLC16A12, ALDH1A2, TLR2, MEST, GK, ATL1, SEMA3E, BTG2, CCDC85A, MANBA, MYOC, GUCY1A2, POC1B-GALNT4, C12orf56, AMDHD1, NIBAN1, PAGE2, GNMT, SCIN, KDF1, CERS4, SAMD5, RNF43, LENG1, B4GALNT3, PDE11A, SLITRK6, TMEM170B, FCGR2B, SPARC, ELOVL6, FRMPD3, CYBRD1, MAP3K5, FBXO27, UNC5C, EBP, PDLIM3, NPY, ENTPD2, SYNPO2, POLR2F, GDF15, ZNF385B, COL3A1, MATCAP2, TCN1, EEF1G, PASD1, SFT2D3, TMT1A, KRT20, ZSCAN16, HSPA6, CPT1B, HSD11B2, SMPDL3A, SMPDL3B, TP53AIP1, CSGALNACT1, HGD, CRYAB, SC5D, HSD17B13, FCGBP, MAP7, ADGRG2, VDR, DAPP1, QRICH2, RAB17, WNT8B, GSTA4, ATP8A1, MVK, NPM2, PAIP2B, GLB1L3, MARCHF3, LIPG, LSAMP, GUCY1A1, SPTSSB, FAIM2, MYO1D, PARD3B, C20orf204, FSTL5, WNT4, DCSTAMP, COLGALT2, FAM20A, TEX19, RRAGD, GCNA, MMP10, SELENOW, ARRB1, CEACAM5, HSPB8, PELI2, SQLE, MVD, SDK2, ZFAND4, PCDH15, NLRP3, LUZP2, MOCS3, UGT2B7, NTS, SLC29A2, FAM117A, GLDC, PRR16, CSPG5, SLC25A18, ACSS2, NDST3, CACHD1, SLC27A2, SPINK5, CA11, C9orf152, SEMA3D, SCD, NKPD1, MSMO1, VCX3B, TMEM63C, PLGLB1, EPCAM, RNASE4, WNT2, UNC13A, CLDN10, NPY1R, TXLNB, SLC22A23, ESRP1, FDFT1, STXBP5L, ARHGAP32, SELENOP, HERC5, PRR4, CLDN22, TDRD12, LRRD1, GJA3, PLEKHB1, BDKRB2, ACSL1, KCNMB4, SEC14L5, DCHS2, LSS, HPGD, OAS2, TP53INP1, VMAC, LUM, TP63, ZNF229, OLFM2, ZIK1, H4C14, SESN3, EML5, EPHA10, STEAP4, S100A14, DZIP1, UQCRFS1, C5, USP54, MYH14, ARHGEF3, CR2, SIPA1L2, TSPAN1, SMIM5, UNC13B, PRSS2, SLAIN1, ZNF93, CDH1, RAB9B, CACNA2D2, NLGN1, TMEM71, ARHGEF37, DHCR24, HHLA2, DIO1, ACAT2, SPARCL1, LRRC31, GLS2, H2AC6, FSIP2, HS6ST3, MAPK10, MUC6, MYO7A, CYP3A7, MTTP, VSIG1, SNED1, KMO, BFSP1, GOLT1A, F5, FAM178B, RGN, CNKSR3, ERICH5, MSMP, NPNT, LIN7A, KCNE4, SRGAP3, CYP27B1, MUC13, PATE2, HMGCS2, RERG, NELL2, MGP, DHCR7, SCARA5, H2AC25, POU3F2, TOMM7, LY75, MMP15, CYP4X1, CPE, SH2D1A, SLC39A8, GAL, ZYG11A

Column: EMBR-22-e53014-s002.xlsx-Genes_downregulated-Downregulated_in_PC3-CSCs
Caption: 0.05; 922 upregulated and 984 downregulated in PC3‐CSCs vs PC3 cells; Fig 4A, Dataset **EV4**  Dataset EV4  Click here for additional data file
Genes (678): DKK3, KIF4B, CDH15, RAI1, PLEKHN1, CACNG6, PXDC1, GIPC3, SERPINE1, FST, ADCY1, AKT3, ANKRD33B, ZNF469, SMOX, CDH11, IL11, RRAS, MAGEB17, ADAMTS16, TLR3, STARD13, ABTB3, INHBB, CD274, MPP4, SLC2A4RG, VPS9D1, SEMA4A, EPB41L2, CISH, TCHH, SEMA3B, HHIP, MYL10, BEND5, S100A3, SCEL, RASSF8, MGLL, SORBS3, PDE1C, FZD2, TIE1, PLAAT2, HAS2, KCNC4, CTAG2, LAMA4, HSPG2, INHBA, TSPEAR, MRGBP, CLDN7, RCOR2, CDT1, TAF3, SHF, SYNPO, AOX1, PLPP3, LRRC38, GBX2, ETS1, TNS1, DCC, RIPPLY3, TNXB, KRTAP4-9, LRFN4, LOXL4, THBS1, GPR37, EPHB6, LIME1, UTRN, DNAJC15, ID1, DLC1, NAV3, PLCH2, GPR87, MYL4, CORO7, NR1D1, VXN, FBXO48, KITLG, GADD45B, ITGB3, KRT81, BTBD8, ALDH1B1, ARHGAP29, SERPINB7, RNF122, EMP1, POTEI, PTPRF, RBMS3, PI3, LXN, CCNA1, FLNC, PPP1R13L, MEIS3, PGM5, MELTF, SNAI2, PDLIM4, KRT85, SVEP1, CARD14, SP5, GLIS3, GNB1L, BTBD2, PHACTR3, NAV1, TTLL11, CORO1A, PLXNA2, AFF3, PSPN, GPR78, DEF6, FSTL3, SOCS2, INKA1, AFAP1L2, PRSS35, PLAUR, NMT2, EFNB1, PKIA, CYP26B1, FGFR1, SPATA12, ANKRD11, MAP7D3, SPMIP4, MNMIP1, MDFI, S1PR3, TRHDE, FBXL14, PITX1, DNAH17, TGFBI, TGFB1I1, LYPD6, PCDHB3, TELO2, IRS1, GARIN2, ARHGEF16, ACOT12, PITPNM2, OSCAR, AHRR, LIMA1, NID2, RYBP, DOCK3, PLEKHG2, PODXL2, FBN1, PKD1L1, GAS6, ADAM23, ST8SIA5, C15orf62, EFHD2, S1PR1, C1QL4, IL37, KREMEN1, NT5E, ALDH1A3, CCN1, ENO2, HKDC1, RLBP1, PPM1J, FPGT-TNNI3K, TMEM8B, METRN, ABCA13, L1CAM, TBX20, MATN3, GJB2, GABBR2, IRF4, SIGIRR, CADM2, SIRPG, ITGA5, MAK, SACK1G, KANK3, DENND2B, VIPR1, PPARD, LRRC39, PLEC, ANKRD36C, FLI1, ID2, CACTIN, TIPE1, SHC1, ELK3, GLIS2, NDRG4, ZDHHC12, ARHGAP33, GNAZ, INTS1, RGS4, TSPAN4, SP6, THSD4, FAT4, RHOBTB3, FN1, TSPAN15, IGDCC4, JAG1, HOXC10, CXCL6, SHH, LHFPL6, HSD3B7, COL13A1, ELOVL2, TGFBR2, FBLN2, STEAP2, COL18A1, IL13RA2, UCN, PHC1, GPC4, ITGBL1, GRK1, FARSB, SOX7, NICOL1, IL1RAP, PRKCE, SERTAD4, CAV2, FLNA, ZBTB8B, SIPA1L3, VASN, LYL1, TTC9, CSF2, COL12A1, TMPRSS7, JOSD2, KLF7, SRRM3, MPRIP, ADAM19, CLMB, SGTB, TNFRSF13C, NHERF2, GRAMD1B, GRPR, PBX4, SIGLEC15, NANP, TBPL2, PHEX, RUNX2, ANKRD50, ABHD8, CD93, ITGB4, CD68, SLC16A3, BCL2A1, PHLDA3, TEKT3, SLC34A1, AOC2, SEMA3F, CDH6, ADAMTS6, H3-5, APLP1, SCNN1G, DGKG, CA9, TP53I13, DOCK2, LHX1, CRISPLD1, AHDC1, HOXA3, KCNT2, H4C11, ZNF446, NEGR1, CCDC80, GPR4, RASA4B, SLC22A17, SMIM47, VEPH1, IGFBP4, COL4A2, COL6A2, LMNA, KATNAL2, PRR29, SCNN1B, TM4SF18, NEXN, MICAL2, KIAA1549L, NCKAP5, STOML1, TPPP, ZBTB20, PRSS23, SMIM10L2A, VWA1, CCDC74B, KRT86, CXCL1, TGFA, TMEM200B, ABCG1, KCNQ3, REXO1, BCL7A, TNFSF18, ADM, NR1I2, LOXL2, FIBCD1, ZC3H11C, RIN3, STK32A, KCNU1, FCMR, SEMA7A, FMN2, SLC4A3, SPOCK1, PCDHGC5, FBLIM1, MCC, PODXL, MAP6, TOX, H3C4, FLYWCH2, MST1, TRIP10, SLC14A1, PHLDA1, TRIM6, PDK1, LAMB3, FRK, BCL2L1, AXL, CRIP2, PFN4, AK5, MT2A, PLAT, DPF3, HOXA4, MYO7B, MLC1, PCSK4, HOXA6, NCOR2, ADRB2, CTSO, ZNF593, INSYN2B, RELN, NT5M, HR, IL4R, H1-10, COCH, TMEM265, ZFHX4, EPAS1, CTSB, HOXA7, BMS1, PREX1, PEAR1, AJUBA, BASP1, CCN2, TEK, TKTL1, KCNQ4, HS3ST3A1, PRAC2, MMP2, TTYH3, ALDH3A1, MALL, SPTB, ITGA3, CPED1, CAPN15, CPA4, FOXL1, SUN2, FRMD5, HCAR1, IL7R, FBXL2, TINAGL1, CDH2, MDFIC, SMAD6, SOX13, RUBCNL, ANO1, PFKFB1, MEIS2, PRKCA, RASSF2, MILR1, SCAND1, POTEE, RP1L1, MBD3, GLIS1, CD70, MAP3K14, RAB42, IL31RA, CLEC11A, SRGN, TAF7L, DUSP4, ABHD17A, SH3BP4, SLC14A2, TGM2, FBN2, ARRDC3, BBS10, IL33R, FREY1, EGFL7, ENG, NGFR, FZD8, COL4A1, RIMKLB, CYB5R2, CEP112, KRT80, ANXA3, MCRIP1, H2AC7, B3GALT5, GET4, ABCC3, MBNL3, LAMA5, FBXL18, TNC, HLF, MED13L, CSF3, ODAD2, PLAAT3, CLCN4, KCNG1, KRT7, NOD1, SEMA6C, SORCS1, TOX2, SACK1A, CFAP418, CCDC152, SKIL, AMOTL2, CCDC74A, TUBB6, ABTB1, IL6, PPDPF, CXCL8, AADAC, GLI2, FITM1, MGAT5B, ADTRP, BMPER, SHISAL1, NUBP2, KIFC3, ALS2CL, MBOAT2, NIPAL1, PIK3CD, MN1, MIF, GATA2, GLIPR2, PLCD4, PODNL1, NFE2L3, TICAM2, FHOD3, MYADM, SPANXA2, GOLGA8S, PDGFC, SLC44A2, SYDE1, SEMA4B, NALCN, SMAD3, CCDC85B, MRC2, F3, NGEF, DLX1, TLCD4, H4C5, PLEKHG5, MYLK, DLX3, YJEFN3, ADGRG1, CNTNAP3, C12orf60, KRTAP2-3, MZT2B, UCN2, CNN3, ARHGAP23, CRYL1, LEPR, EPHA2, PRAG1, TBX2, RBPMS, FZD4, MSLN, ZNF185, BLK, IL1A, ASPNAT, MAP1A, MMP14, FGF5, CAVIN2, ANPEP, ESM1, TMEM255B, PRTG, TRAPPC5, TH, CAV1, TFF2, PLPPR5, GNAI3, KIRREL1, EVA1A, SPACDR, AGAP2, GOLGA8J, FAM20C, C1QL1, KCTD14, NKAIN3, RUSC2, GYPC, DOCK10, HOXA1, PTPRD, AFAP1, SPRED1, PCED1B, CHLSN, TMEM47, PTHLH, DKK1, ID3, TMEM121, HDGFL3, INHBC, SYT16, PGAM4, MAFK, SYN2, PIDD1, PDE5A, SPEG, WNT7A, CIC, ARK2C, MYZAP, IL1B, CACNG8, ATP2B4, TNFAIP3, PMEPA1, COL6A3, MAGED4, NPIPB6, PLXNA1, IGFBP3, GKN2, EGFR, ARHGAP25, COL17A1, HSPA2, ST6GAL2, PAQR7, HOXC8, AMIGO2, AGRN, APLN, LPXN, FAM167A, TRIP6, SLCO1B3-SLCO1B7, SH3RF1, NAGS, GCOM1, PITPNM3, MEAK7, UNC13D, SIRPB1, APCDD1L, SPOCD1, CRISPLD2, POU6F1, HMGA2, OTUD1, FAM171A2, LPCAT2, PABPC4L, FCHSD1, GPC1, SPHK1, HOXB9, PFKFB3, FBXO36, PPP4R4, SLIT2, DAW1, CCDC136, RNF128, PDLIM7, PDLIM2, DKKL1, CHI3L2, KLF9, KLK6, TIMM22, CABP1, C11orf98, MVP, ABCA1, IFT70A
